Paper: PMC6691066
Source: Rummagene, which extracts columns of genes from supplementary tables. Genes are given as human symbols even where the study used another organism, and not in the table's order.

Column: fnins-13-00757.nxml--Gene
Caption: the common FTD genes, including average age at onset and disease duration (overview in **Table 1**)  Summary of genotype–phenotype correlations for gene defects most commonly associated with familial FTDMAPTGRNC9orf72TBK1CHMP2BVCP
Genes (6): GRN CHMP2B VCP MAPT C9orf72 TBK1
